Gene lists read by software from the paper's tables and supplementary files (Rummagene). Names were converted to human gene symbols, whatever the organism studied; row order is not kept.

Genes (1284): AACS, AAGAB, AATF, ABCB6, ABCD3, ABCG1, ABCG2, ABHD12, ABHD17B, ABLIM2, ABO, ABTB2, ACKR2, ACOT7, ACSL1, ACSS2, ACTR2, ACVR1, ACYP2, ADAM10, ADAM12, ADAM22, ADAMTS17, ADAMTS5, ADARB1, ADCY1, ADCY8, ADCY9, ADD2, ADH1B, ADO, ADORA1, ADORA2B, ADSS2, AFAP1L2, AFG2A, AGAP1, AGFG1, AGPAT5, AGPS, AHNAK2, AHRR, AK4, AKAP1, AKAP19, AKR1B10, ALDH2, ALK, ALPK2, AMIGO3, ANAPC11, ANKH, ANKRD28, ANKRD34B, ANKRD50, ANKRD6, ANKRD63, ANKS1B, ANKZF1, ANO2, ANO4, ANP32B, ANXA5, AOPEP, AP3M2, APBB2, AQP3, ARF3, ARF5, ARFGAP3, ARG2, ARHGAP20, ARHGAP28, ARHGEF16, ARHGEF17, ARHGEF3, ARID1B, ARID3C, ARL1, ARL16, ARL4D, ARL8A, ASAH1, ASAP1, ASB13, ASB18, ASS1, ASTN2, ATAD2B, ATF3, ATF6, ATG4B, ATL2, ATOH1, ATOH8, ATP1B1, ATP5F1C, ATP6V0E2, ATP6V1C2, ATP8A1, ATP8A2, ATP9A, ATRN, ATXN7L2, AUTS2, AVIL, AVPR1B, B3GALNT1, B3GNT4, B4GALT7, BACE1, BACH2, BAMBI, BCAP29, BCAR3, BEND4, BHLHE40, BLNK, BMP3, BMP8A, BNIP3L, BOC, BOD1, BORA, BRF1, BRIX1, BTC, C15orf61, C18orf21, C19orf12, C1QL3, C1orf174, C1orf53, C2CD2L, C2orf42, C2orf80, C3orf18, C4orf36, C7orf25, CA8, CAB39, CABP1, CACNA1D, CACNG8, CADM2, CADPS2, CAMK1G, CAMK2D, CAMSAP3, CAPN7, CAPRIN1, CAPRIN2, CARD11, CARHSP1, CARMIL1, CARNMT1, CARS1, CASD1, CBFB, CCBE1, CCDC142, CCDC18, CCDC80, CCDC85B, CCDC86, CCK, CCL26, CCL8, CCN1, CCNA1, CCNA2, CCNB1, CCND1, CCNJL, CCNL2, CCR10, CCT6A, CD14, CD34, CD55, CDC25A, CDC42BPA, CDC42EP3, CDC73, CDH20, CDH26, CDK14, CDK5R1, CDK9, CDKAL1, CDKN2AIP, CDR2, CDS1, CDT1, CEACAM3, CEBPG, CELF2, CELSR1, CELSR2, CENPE, CENPP, CENPV, CEP112, CEP170B, CEP41, CEP57L1, CEP78, CERKL, CFAP206, CFAP73, CFDP1, CGREF1, CH25H, CHAC1, CHCHD1, CHD7, CHN1, CHRAC1, CHRNB2, CHST1, CHST2, CHSY1, CHUK, CIAO1, CISD1, CKAP2, CLDN1, CLDN14, CLDND2, CLGN, CLIP4, CLMP, CLN6, CLTB, CMIP, CNBP, CNGB1, CNKSR3, CNNM1, CNNM2, CNOT2, CNTN2, CNTNAP2, COL11A2, COL18A1, COL4A2, COL9A3, COLQ, COMMD10, CPEB1, CPEB3, CPNE2, CPXM2, CRBN, CREB5, CREG2, CRHBP, CRLF1, CRTAC1, CRYBG1, CSRP1, CTBP2, CTNNA2, CTSA, CUL1, CXXC5, CYFIP1, CYFIP2, CYP1B1, CYP26A1, CYP2U1, D2HGDH, DAAM2, DAZAP1, DBNDD2, DBP, DCAF16, DCHS2, DCK, DCPS, DDOST, DDX28, DEF8, DEGS1, DEMA1, DENND2B, DEPDC1, DGAT1, DGCR2, DGLUCY, DHH, DHRS1, DIABLO, DIP2C, DIPK1A, DIPK2A, DLGAP1, DLGAP2, DLGAP3, DLL1, DNAAF2, DNAH2, DNAJA4, DNAJB6, DNASE1L3, DNM2, DNM3, DNMBP, DNMT1, DOK5, DRAXIN, DSC3, DSCAM, DTL, DTNA, DTYMK, DUSP28, DUSP3, DUT, DYSF, E2F5, E2F7, E2F8, EBF1, EBF4, EBPL, EEF1B2, EEPD1, EFCC1, EFNA5, EFNB2, EGLN1, EGR1, EHD1, EIF2B4, EIF3A, EIF4A3, ELAC1, ELL, ELOVL2, ELOVL7, ENDOG, ENOPH1, ENTPD4, EOGT, EPAS1, EPB41L3, EPB41L4A, EPHA6, EPHB1, EPHB2, EPS8, ERBB4, ERI1, ERICH5, ERLIN1, ERO1B, ETAA1, EVC2, EXD3, EXOC6, EXOSC3, EYA2, EZH2, F12, F2RL1, FAAP20, FAIM, FAM135B, FAM163A, FAM171B, FAM184B, FAM3B, FAM53B, FAM78B, FAM91A1, FAR1, FARP1, FAT3, FAXC, FBLL1, FBN2, FBXL14, FBXL2, FBXL6, FBXO32, FBXO7, FGF12, FILIP1, FJX1, FKBP9, FLII, FNBP1L, FNDC3A, FNIP2, FOXC1, FOXI3, FOXJ3, FOXN3, FOXP1, FRAS1, FREM2, FRYL, FSCN2, FSTL4, FZD1, GAB2, GABARAPL2, GABRA4, GABRA5, GALC, GALNT16, GALNT18, GALNT9, GAS1, GAS2L3, GATA4, GATA6, GATB, GBX1, GCH1, GCHFR, GCKR, GCLC, GDF7, GDNF, GDPD1, GFER, GFY, GGH, GID4, GINS4, GJA4, GJC3, GKN1, GLI3, GLOD4, GLRX2, GLT8D2, GMPS, GNA11, GNA15, GNAI1, GNE, GNG7, GOLIM4, GOT2, GPC2, GPC5, GPN1, GPR139, GPR176, GPR39, GPR88, GPRIN1, GPRIN3, GPT2, GPX1, GPX7, GRB10, GRID1, GRIK4, GRIN3A, GRK2, GRM7, GSTO2, GSX1, GSX2, GTF2A1, GTF3C4, GTPBP1, GUCY1A2, GUCY1B1, HAO2, HAUS1, HCN2, HCN4, HDAC10, HDHD2, HECA, HECW1, HECW2, HELT, HELZ2, HENMT1, HERPUD2, HES5, HGSNAT, HHIP, HHIPL2, HIPK3, HNRNPAB, HNRNPLL, HNRNPR, HNRNPU, HOXD1, HPCAL1, HPN, HRK, HS1BP3, HS6ST3, HSD17B12, HSF2, HSF2BP, HSPA4L, HTR4, HTR7, HUNK, HYLS1, IAH1, ICA1L, ICOS, IFT74, IGF2BP3, IGFBP5, IKBKB, IL12RB1, IL15, IL17D, IL23R, ING5, INPP4A, INSC, INSM2, INVS, IPO5, IRF5, IRS1, ISM1, ITGA2B, ITGAD, ITGB8, ITIH1, ITPKB, JADE1, JAK2, JARID2, JMY, KARS1, KAZN, KCNC1, KCNC2, KCNF1, KCNIP3, KCNJ6, KCNK18, KCNK9, KCNQ1, KCNQ3, KCNS3, KCTD1, KCTD12, KDM5B, KHDC1, KHDRBS1, KIR2DL4, KIT, KLF10, KLHL2, KLHL21, KLHL29, KLHL33, KLLN, KMT5B, KPNA3, KRABD3, KRT32, KRT8, KSR2, L3MBTL4, LAMA2, LAMC1, LAPTM5, LAYN, LBH, LBR, LCE5A, LDHD, LDLRAD3, LDLRAD4, LEMD3, LEP, LETM1, LGALS14, LGR5, LHFPL2, LHX4, LIMD1, LIMS1, LIPG, LLGL2, LMBRD2, LMNB2, LMO1, LMO2, LNX2, LOXL2, LPP, LRP5, LRRC15, LRRC26, LRRC71, LRRC8D, LRRC9, LRRFIP2, LRRK1, LRRK2, LRRN1, LTV1, LUC7L3, LYSET, LYSMD1, LYST, LZTS3, MACF1, MACROD1, MACROD2, MAGI1, MAGI3, MAML3, MAN2A2, MANBA, MANEAL, MAP2, MAP3K1, MAP3K9, MAP4K3, MAP4K4, MAPK1, MAPKAPK3, MAPRE2, MARCHF10, MARCHF4, MARCHF8, MARK3, MAT2A, MATN1, MATN3, MBD1, MBD2, MBLAC2, MCAM, MCM7, MCRIP1, MCRIP2, MDGA1, MECOM, MED12L, MED26, MEGF11, MEGF9, MESP1, METAP1, METTL23, MEX3B, MEX3C, MFAP3L, MFSD8, MGAT5B, MGLL, MGRN1, MIB2, MINAR1, MIS18BP1, MLLT6, MMP2, MNT, MOB3B, MORC3, MPC1, MPDU1, MPDZ, MPHOSPH6, MPP7, MPPED2, MPV17L2, MRC2, MREG, MROH2B, MRPL24, MRPL57, MRPS14, MRPS25, MRPS27, MRPS5, MRPS6, MSANTD2, MSRA, MSRB3, MSX1, MTCL1, MTFP1, MTHFD1L, MTMR10, MTURN, MVB12A, MYBL1, MYH9, MYL12B, MYL2, MYLK2, MYLK4, MYO1E, MYO7A, NAA35, NAA60, NADK2, NAPA, NAV2, NCAPD3, NCAPG, NCBP1, NCF4, NCKAP1, NCOA5, NCOR1, NDRG4, NDUFA10, NEDD4L, NEFL, NELFA, NELFB, NELL1, NEO1, NEUROG1, NEUROG2, NFIL3, NFKBIL1, NHERF1, NHLH2, NIBAN1, NICOL1, NID2, NIN, NIPSNAP2, NIT2, NKX2-3, NKX3-1, NOG, NOL10, NOLC1, NOM1, NOP56, NPAS1, NPHP3, NPPC, NR1I2, NR2E1, NRARP, NRP2, NRXN3, NSD3, NSFL1C, NSMAF, NT5E, NTM, NTN4, NTNG2, NUCLEOLIN, NUDT16, NUMBL, NUP107, NUP88, NWD1, OAF, OAS3, OAT, OLFML2A, OR10A3, OR10H2, OR52I1, OTUD7A, OTULIN, OXA1L, OXR1, P3H1, P3H2, P4HA1, P4HB, PACS1, PACSIN3, PAFAH1B3, PAK1, PALLD, PANO1, PANX1, PAOX, PARD3, PARD3B, PARK7, PATE3, PAX5, PAXBP1, PAXIP1, PBRM1, PBX3, PC, PCDH17, PCDH9, PCDHGA12, PCSK5, PCSK9, PDE10A, PDE4D, PDE6A, PDE8A, PDE8B, PDIK1L, PDK1, PDS5B, PDZRN3, PEBP1, PELI2, PEX2, PEX26, PEX7, PGC, PGM1, PHACTR1, PHF21B, PHF3, PHLDB2, PHLPP1, PI15, PIGB, PIK3CD, PIK3R2, PIP5K1C, PITPNC1, PKD1L2, PKD2L1, PKNOX1, PKP1, PLA2G7, PLCB4, PLCD3, PLCL1, PLEC, PLEKHA5, PLEKHD1, PLIN1, PLK2, PLLP, PLPBP, PLPP3, PLXDC2, PLXNA4, PLXNC1, PLXND1, PMEPA1, PNPLA5, PODN, POGK, POLR2D, POLR3C, POM121L2, POU2F3, PPARA, PPARGC1A, PPARGC1B, PPCS, PPFIA4, PPFIBP2, PPIC, PPIL2, PPIL6, PPM1H, PPP1R17, PPP1R3C, PPP4R4, PRDM13, PRDM15, PRDM2, PRDM6, PREX2, PRKAR1B, PRKCE, PRKN, PRLR, PRMT2, PRMT2IP, PRMT6, PROCA1, PROKR1, PRPF38B, PRPH2, PRR7, PRXL2A, PSD3, PSMA1, PSMD1, PSMD6, PSME4, PSMG1, PSMG2, PSPC1, PTGER4, PTGR3, PTH1R, PTHLH, PTMA, PTPA, PTPDC1, PTPN5, PTPRB, PTPRE, PTPRG, PTPRH, PTPRO, PTPRU, PUF60, PYCR2, QRICH1, RAB11FIP3, RAB14, RAB20, RAB26, RAB33B, RAB3GAP2, RAB3IP, RAB4A, RAD23B, RALGAPA2, RALGDS, RANGAP1, RAP1GAP, RAP1GDS1, RASAL2, RASD1, RASGEF1B, RASL11B, RB1CC1, RBM14-RBM4, RBM26, RBMS1, RDH10, RELB, REPIN1, REPS1, RERG, REV3L, RFX5, RGMA, RGMB, RGS12, RGS5, RGS7, RGS8, RHOBTB3, RIC1, RIGI, RIMOC1, RIMS1, RIOX1, RIPK1, RNF14, RNF8, ROGDI, ROR1, RPL12, RPL23, RPL36, RPS15, RPS23, RPS6, RPS6KA1, RPUSD1, RRBP1, RRP1, RSPH1, RSPH3, RSPO1, RTN4, RTN4RL1, RTP2, RTTN, RUBCNL, RUFY4, RUNDC1, RUNX1, RUSC1, RUSF1, RWDD1, RXRA, SACK1D, SACK1F, SACM1L, SARAF, SATB1, SBF2, SBNO2, SCAF4, SCARA5, SCN9A, SDC2, SDK1, SEC14L4, SEC63, SEM1, SEMA5B, SEMA6A, SENP6, SEPTIN3, SEPTIN8, SERPINA1, SERPINB2, SESN1, SESTD1, SETD4, SETD6, SETD7, SEZ6L2, SF3B2, SFMBT1, SFMBT2, SFPQ, SGCZ, SGK1, SGMS2, SH2B3, SH2D3A, SH3BGR, SH3GL2, SH3RF3, SHMT1, SHROOM3, SINHCAF, SIRPA, SKI, SLC12A2, SLC15A4, SLC16A10, SLC16A12, SLC16A9, SLC18A3, SLC19A2, SLC1A5, SLC25A10, SLC25A13, SLC25A24, SLC25A29, SLC25A42, SLC2A1, SLC2A13, SLC30A4, SLC35E1, SLC35F1, SLC35F3, SLC35G1, SLC36A1, SLC39A4, SLC40A1, SLC43A1, SLC43A3, SLC44A4, SLC46A1, SLC46A3, SLC48A1, SLC4A8, SLC6A11, SLC6A2, SLC6A6, SLC9A2, SLC9A5, SLCO3A1, SLIT2, SLX4, SLX4IP, SMAD1, SMARCA4, SMC4, SMOC1, SND1, SNN, SNRPD1, SNTB1, SNX29, SNX3, SNX6, SNX7, SNX8, SOCS3, SOD3, SORBS1, SORCS3, SOX18, SOX21, SP4, SPATA17, SPATA18, SPATS2L, SPINT1, SPRED1, SPRED2, SPSB4, SPX, SRF, SRRM1, SSH2, SSPN, SSX2IP, ST3GAL2, STAC2, STAG1, STAU2, STK32B, STK38, STMN4, STOX2, STRIP1, STUM, STX11, STX8, SUGCT, SULF2, SUN2, SUPT3H, SURF6, SUSD4, SYBU, SYNE2, SYNPO, TAF13, TASOR, TBC1D14, TBC1D30, TBC1D8, TBXAS1, TCF12, TCF7L1, TCP11L1, TCTN2, TEAD1, TENM3, TENT5A, TEX2, TEX29, TFAP2A, TGFB1, TGM7, THAP7, THBD, THOC7, THPO, THSD4, TIAL1, TIAM2, TIMM29, TLL2, TLNRD1, TLR2, TLR5, TMEFF2, TMEM131, TMEM131L, TMEM170B, TMEM178B, TMEM245, TMEM270, TMEM64, TMOD2, TMPRSS15, TMPRSS2, TNFRSF19, TNFRSF25, TNIP3, TNKS2, TNPO1, TNR, TNS1, TNS3, TOMM20L, TOX2, TPD52, TRABD2B, TRAF6, TRAPPC9, TRHDE, TRIM27, TRIM33, TRIM37, TRIM4, TRIM44, TRIM47, TRIM71, TRIM8, TRIM9, TRIP10, TRPC3, TRPV4, TSEN2, TSEN34, TSPAN13, TTC3, TTC34, TTC6, TTF2, TTL, TUBA4B, TUBA8, TUBGCP3, TUSC1, TUT7, UBALD2, UBASH3B, UBE2D1, UBE3A, UBE3C, UBN1, UBOX5, UBTF, UBXN1, UCK2, UGT8, UNC93A, UNCX, UQCC3, UQCRQ, UROS, USO1, USP10, USP13, USP34, USP43, USP6NL, VAPA, VASH1, VGLL3, VPS13B, VPS28, VPS51, VTI1B, WDR36, WDR59, WEE1, WHAMM, WIF1, WNT11, WNT2, WNT4, WNT5B, WSCD2, WWOX, XKR4, XKR5, XRN2, YIF1A, YTHDF3, YWHAE, YY1, ZBTB11, ZBTB14, ZC3H6, ZDHHC14, ZDHHC24, ZEB1, ZFAND4, ZFHX3, ZFP37, ZMAT3, ZMYND11, ZNF264, ZNF280B, ZNF287, ZNF324, ZNF326, ZNF385B, ZNF395, ZNF423, ZNF442, ZNF48, ZNF518B, ZNF536, ZNF561, ZNF593, ZNF606, ZNF628, ZNF648, ZNF668, ZNF697, ZNF706, ZNF721, ZNF835, ZNHIT2
Column: IJC-157-788-s001.xlsx-Lynch-Gene_refGene

Genes (196): ABCC4, ABCG1, ABHD12, ACSL1, ADO, AGPAT5, ALDH9A1, ANKH, AP3M2, ARFGAP3, ARID1B, ASB13, ATF3, ATP1A1, ATP6V0E2, AZIN1, BAMBI, BCAP29, BMP8A, C18orf21, CAMK1D, CAMK2D, CASP7, CBFB, CCDC25, CD55, CDR2, CDV3, CEP57L1, CHD7, CHRAC1, CITED2, CKAP2, CLN6, CLTB, CNBP, COL26A1, COL4A2, CPXM1, CRBN, CXXC5, CYB5A, DBNDD2, DBP, DEF8, DHRS1, DIP2C, DIPK2A, DTYMK, EHBP1L1, EIF2B4, EIF3M, EIF4A3, EPC1, ESR2, FBXL3, FBXO32, FGF14, FLII, FOS, FOXJ2, FSIP1, GART, GAS1, GDPD4, GLOD4, GOLGA1, GOLIM4, GPAT3, GTF3C1, HDAC10, HENMT1, HNRNPAB, HNRNPR, HYLS1, IGF2BP3, IGSF9B, IL15, INPPL1, ITPKB, JMY, KCND3, KCTD12, KIF21B, KLF10, KMT5A, LBH, LCMT2, LGR5, LOXL2, LRRFIP2, LYSET, MACROD1, MAGEF1, MANBA, MAP3K1, MARK3, MBD1, MCM7, MED30, MEGF9, MET, MLLT6, MPC1, MPHOSPH8, MPZL1, MTMR10, MYL12B, MYLK4, NAA35, NAV2, NCBP1, NELFB, NEO1, NFIL3, NIBAN1, NT5E, NUDT16, OSBP, PALS1, PANX1, PARD3B, PDCL3, PDE8A, PGM1, PHF11, PITRM1, PKNOX1, PLPBP, PLXNC1, PPIF, PPT1, PRMT2, PSMC3IP, PTGR3, PTPA, PTPN1, RAB14, RAB33B, RAB3GAP2, RARG, RDH10, REV3L, RNF4, ROGDI, RSRC1, RWDD1, SACM1L, SAP130, SARAF, SENP6, SEPTIN8, SESTD1, SGK1, SHANK2, SHQ1, SIN3A, SLC12A2, SLC1A5, SLC24A3, SLC6A6, SLX4, SMARCA4, SNRPD1, SPATS2L, SRF, SRSF10, SRSF4, SSNA1, STAG1, SYNJ2, TAS2R3, TBC1D30, TCF12, TFAM, THOC7, TLNRD1, TMEM131L, TMEM170B, TNPO1, TRIM37, TRPC3, TSEN2, UBALD2, UBE2V2, UBE3A, UBOX5, UBTF, UNC5A, UNCX, USP10, USP13, VAPA, VPS51, YBX3, ZFHX3
Column: IJC-157-788-s001.xlsx-Lynch-Like-Gene_refGene

Genes (326): ABCC3, ACAA1, ADAMTS13, ADAMTS8, ADARB2, ADCY1, ADCY6, ADD3, ADGRF5, ADGRV1, AFAP1L2, AGFG1, AHDC1, AIFM3, AMER3, APBA2, AQP3, AQP9, ARB2A, ARHGAP15, ARHGEF15, ARMC9, ASAP1, ATF3, ATP6V1G3, ATP7B, ATP8A2, ATRN, ATXN1, AUTS2, AVIL, AZIN1, BBC3, BCAS3, BCL11B, BDKRB1, BLNK, BNC2, BRIX1, C1orf35, C2orf92, CA6, CABIN1, CACNA1B, CALCR, CALD1, CAMK2G, CARD11, CARD14, CASP2, CASR, CASZ1, CBFB, CBLN2, CC2D2A, CCL13, CCR2, CCR6, CD69, CD96, CDC42SE2, CDH17, CDYL, CERT1, CGNL1, CHD4, CHST1, CHST11, CIMAP3, CISH, CLASP2, CLTCL1, COL17A1, COL27A1, COL9A3, COLQ, CPLX1, CREB5, CTBP2, CTIF, CTSC, CYTH2, DGLUCY, DLGAP2, DLK1, DSCAML1, DST, DTNBP1, DUSP7, EBF1, ELF5, EPAS1, EPS15L1, ETNK1, EYA2, FAM194C, FAM20C, FARP1, FGF14, FGFBP2, FOXP1, FPR2, FSTL4, FYB2, GAB1, GAB4, GABBR1, GABRG3, GADL1, GALNT18, GAS2L3, GATB, GDNF, GFRA3, GML, GNG12, GPC6, GPRIN1, GPRIN3, GRIK4, GRIP1, GRK5, GTF2IRD1, H2AC11, H2BC5, HAUS1, HDIP1, HEPACAM2, HHAT, HIVEP2, HOXD1, HSF4, HSPA4L, ICOS, IGF1R, IKZF2, IKZF3, IL15RA, IL2, INSC, IQSEC3, ITGAD, JTB, KALRN, KAZN, KCNA10, KCNJ15, KCNJ6, KCNN2, KRT40, LAMB4, LAMC2, LDLRAD1, LGALS8, LMCD1, LOXL2, LRMDA, LRP2, LRRK1, LTF, LTV1, MACF1, MACROD2, MAG, MAGI2, MAP4, MAP6, MAPK13, MAPKAPK3, MAT1A, MED1, MED13L, MOB3B, MRTO4, MTCL1, MYO1E, NAGPA, NAV2, NCAM2, NCOA7, NDUFS2, NDUFS4, NFE2L3, NLRP1, NR0B2, NR1H4, NSUN3, NXN, OAT, OR10J1, OSBPL3, OSBPL6, OXGR1, OXNAD1, PACS1, PAG1, PALLD, PANX1, PARD3B, PARVA, PARVB, PAX7, PC, PCDH7, PCDH9, PCNA, PDCD2, PDE4D, PDE6A, PDLIM5, PDS5B, PELI1, PGM1, PIEZO1, PIK3CA, PIK3R5, PIP5K1B, PIP5K1C, PKD1L1, PKD1L2, PLA2G1B, PLCB4, PLEKHM3, PPP1R12B, PRKCH, PRRT1, RAB14, RAB33B, RAF1, RALGPS1, RAP1GAP, RAPGEF5, RAPGEF6, RASGRF1, RBMS1, RCAN3, RD3, RDH10, RERG, RGS5, RIPOR2, RNF157, RNF170, ROBO1, ROR1, RORA, RTN1, RTP5, SCUBE2, SDCCAG8, SEMA5A, SEMA5B, SEMA6D, SGK1, SGPL1, SH3BP4, SH3RF3, SLC24A1, SLC25A16, SLC25A45, SLC44A3, SLC4A8, SLC6A6, SLC7A10, SLC7A11, SLC9A1, SLIT3, SMIM35, SNX8, SNX9, SOFU1, SORBS1, SORL1, SP100, SPARCL1, SPATA16, SPATA31E1, SPATS2L, SPON1, SPTBN2, SPTBN4, SRF, STAU2, SUSD4, SUSD6, SYF2, SYTL3, TADA3, TAF13, TBC1D21, TBC1D30, TEAD4, TENM2, TENM4, TGFBR3, TGM2, TGM7, TIPE1, TLDC2, TMEM178A, TMEM26, TMEM92, TRABD2B, TRAK1, TRIM27, TRIP4, TSSC4, TTC34, TVP23C-CDRT4, TXNDC15, UBASH3A, UBE2E2, UBR3, VAV3, VMP1, VTI1B, VWC2L, WWOX, XKR4, XPO6, XRN2, ZCCHC14, ZCRB1, ZFHX3, ZNF169, ZNRF2
Column: IJC-157-788-s001.xlsx-Sporadic-Gene_refGene

Genes (818): ABCA1, ABCC3, ABTB3, ACAA1, ACADL, ACSS3, ACTA1, ACTR3C, ADAMTS18, ADAMTS2, ADAMTS5, ADAMTS9, ADCY1, ADGRA1, ADGRB3, ADGRL2, ADGRV1, AGAP1, AGBL4, AGPAT1, AHNAK2, AIF1, AJAP1, AK4, AKAP12, ALDH1A3, ALDH1L2, ALK, ALKBH3, ALOX12B, ALS2CL, ALX1, ALX3, AMOTL2, AMPD1, AMPH, ANKRD10, ANKRD13D, ANKRD31, ANKS1B, ANO10, ANXA2R, AP5S1, APBB2, APEH, APLP2, APP, ARB2A, ARHGAP29, ARHGEF10, ARHGEF37, ARID5B, ARNT2, ARPIN, ARRDC2, ARRDC4, ART5, ATOH1, ATOSA, ATP10A, AZIN2, B3GALNT1, BAG1, BAHCC1, BARX2, BLACAT1, BLOC1S2, BLZF1, BMP2, BMP3, BMP4, BMP7, BOC, BORCS8-MEF2B, BRD2, BTBD8, BTF3, C11orf21, C12orf42, C14orf132, C14orf93, C1QL2, C1RL, C1orf115, C2CD4D, C3orf62, C8orf34, CA7, CABYR, CACNA1H, CACNA1I, CACNA2D1, CACNB4, CADPS, CADPS2, CALCR, CALHM6, CALN1, CAPN15, CARD10, CARD19, CASP9, CAST, CAT, CBLN1, CCDC125, CCDC181, CCDC71L, CCL28, CCN1, CCNA1, CCNG1, CD300A, CDH2, CDH8, CDKL3, CDO1, CDS1, CEBPZOS, CELF4, CELSR1, CELSR3, CERS5, CGNL1, CHAT, CHMP5, CHODL, CHRM2, CHRM3, CHRNA3, CHST10, CHST13, CIDEA, CIMIP2C, CLGN, CLIP2, CLPTM1, CLSTN2, CMTM3, CNN3, CNPY3-GNMT, COBL, COCH, COIL, COL12A1, COL23A1, COL25A1, COL4A2, COL5A2, COPS9, CORO1C, CORO2B, CPNE8, CPPED1, CPVL, CRACDL, CRACR2A, CRHR2, CRLF1, CRMP1, CRYZ, CSF1, CTHRC1, CTNNA2, CTNNBIP1, CTNND2, CTSL, CUX2, CXCL12, CYB5B, CYBA, CYFIP1, DACH1, DAPK1, DAXX, DCLK2, DDAH1, DEDD2, DEGS2, DENND1C, DENND2C, DLC1, DMRT2, DNAH11, DNAH14, DNAH6, DNAJB4, DNMT3A, DNPEP, DOC2A, DOCK1, DOK2, DOK5, DPP10, DPYSL4, DPYSL5, DSCAML1, DSN1, DSP, DTD1, DUOXA1, DUSP19, EBF3, ECHDC1, EDIL3, EGFLAM, EGLN3, EIF5A, ELMO1, ELMOD1, EMX1, EMX2, EN2, ENO4, EPB41L3, EPHB4, ERC2, ERCC6L2, EVA1A, EVC2, EYA4, FADS1, FADS2, FAM163A, FAM20B, FAM20C, FAM229A, FAM47E, FARP1, FAT4, FBN2, FBRSL1, FBXL7, FBXL8, FDXR, FEZ1, FEZF2, FGF12, FGF3, FGF5, FHIP1A, FIBCD1, FKBP9, FMN2, FNBP1L, FOXA2, FOXB1, FOXD3, FOXG1, FOXL2, FOXL2NB, FRAS1, FRMD5, FSTL4, FXYD5, FZD6, FZD8, GABRB2, GADL1, GALNT13, GALNT3, GALR1, GAREM2, GATA4, GATA5, GBE1, GBX2, GDF6, GDNF, GFRA1, GFRA2, GHR, GLIS3, GLRB, GNAI1, GNAO1, GPHN, GPR12, GPR19, GPR27, GPR62, GPRC5B, GPRC5C, GRB10, GREB1L, GREM1, GRIA4, GRIK3, GRIK4, GRIN2A, GRIN2D, GRP, GSC, GSDMD, GSX1, GTF2IRD1, GUK1, GULP1, HAAO, HBM, HBQ1, HCK, HDAC10, HECW1, HHIP, HHIPL1, HIC1, HLA-DMA, HLF, HMCN1, HNF1B, HNF4G, HOXA10, HOXC11, HOXD1, HOXD12, HOXD3, HOXD8, HPS3, HS3ST1, HS3ST2, HS3ST6, HS6ST3, HSP90AB1, HSPA12A, HTRA1, HUNK, HYAL3, IFT25, IGF2, IGF2BP1, IGFBP3, IGFBP7, IGSF21, IGSF8, IL18, IL7, ILF2, IMPA2, INA, INAFM1, ING1, INHBB, IRAK4, IRGQ, IRS2, IRX3, IRX4, IRX5, IRX6, ISG15, ISL1, ISOC2, ISYNA1, ITM2C, JADE1, JPH1, JPH4, JUP, KAZN, KCNA1, KCNA4, KCNJ3, KCNJ4, KCNK1, KCNK12, KCNK9, KCNN2, KCNQ4, KCNS3, KDM4A, KDR, KHDRBS2, KIF26A, KIF6, KIFC3, KITLG, KL, KLF4, KPNB1, KREMEN2, KRT7, KSR2, KY, LAPTM4B, LARGE1, LBX1, LCLAT1, LHX5, LHX6, LMAN2L, LMBRD1, LMO3, LMX1B, LNPEP, LOXL2, LRAT, LRATD1, LRIG3, LRP1, LRRC3B, LRRC61, LRRC7, LRRTM1, LURAP1L, LY6G5C, LZTS2, MAD2L2, MAFA, MAFB, MAGI2, MAL2, MAPK12, MARK2, MATN1, MATN3, MAVS, MB21D2, MCCC1, MED12L, MEF2B, MEGF6, MEST, MFAP1, MGMT, MIDN, MINAR1, MKX, MLPH, MME, MNX1, MRAS, MTUS1, MXRA8, MYADM, MYG1, MYO1E, MYRIP, MZF1, NALF1, NDUFB2, NDUFS4, NEBL, NECTIN2, NEFM, NELL1, NEUROG1, NEUROG3, NFATC2IP, NGF, NHLH2, NHSL1, NINJ2, NIPSNAP1, NKAIN2, NKAIN4, NKX2-1, NKX2-6, NKX2-8, NKX6-1, NKX6-2, NPBWR1, NPM1, NPR1, NQO1, NR2F2, NRIP1, NRP1, NTAQ1, NTF3, NTM, NTNG1, NTRK3, NWD2, NXPH3, OLIG1, OLIG2, OPRM1, OSBP2, OSR1, OXR1, PABPN1, PACS2, PAPLN, PAQR8, PARP3, PAWR, PAX1, PAX2, PAX6, PAX9, PBX2, PCDH10, PCDH7, PCDH8, PCLAF, PCLO, PCOLCE2, PCSK2, PCSK6, PCSK9, PCTP, PDE10A, PDE3A, PDGFC, PDK2, PDX1, PELO, PGCKA1, PHF19, PHF21B, PHGDH, PIEZO2, PIMREG, PINLYP, PITX1, PITX2, PKIB, PLCB4, PLD5, PLK2, PLOD2, PLSCR2, PLXDC2, PNMA2, PNPO, POLE4, PON3, POPDC1, POU2AF3, POU4F2, PPFIA2, PPIC, PPM1B, PPP1R11, PRDM14, PRDM16, PRDM6, PRELID2, PROM1, PROX1, PRRC2A, PRTG, PRXL2B, PSMD5, PTGFRN, PTPN12, PTPN14, PTPRD, PTPRM, PUS7L, PXDN, RAB2B, RAB32, RAB39A, RAB40C, RAB43, RABEP2, RAD21L1, RADIL, RALYL, RANBP2, RAPGEF5, RASA3, RASAL2, RASGRF1, RASGRF2, RASGRP2, RASSF10, RBM24, RBP4, RELN, RGS11, RGS14, RGS20, RGS7, RIC3, RIMBP2, RIMS2, RIPPLY2, RNASEH2B, RNF150, RNF217, RNF39, RNF5, ROBO1, RPL13, RPRM, RPS6KA2, RUNX1T1, RXFP3, RYR3, SALL1, SALL3, SAMD11, SAMD5, SASH1, SATB2, SCARF2, SCNN1B, SCP2, SDC2, SDC4, SDK2, SEMA6D, SEPTIN9, SERINC2, SEZ6, SEZ6L, SFRP1, SFRP2, SH3GL2, SH3PXD2B, SHANK2, SHB, SHH, SHISA2, SHISA3, SHISA8, SHISA9, SIM2, SIX1, SIX2, SIX6, SKOR1, SLC16A10, SLC16A11, SLC16A12, SLC18A3, SLC1A2, SLC1A5, SLC25A38, SLC27A1, SLC27A6, SLC29A1, SLC30A10, SLC30A2, SLC32A1, SLC35D2, SLC35E4, SLC35F1, SLC35F4, SLC50A1, SLC6A2, SLC75A1, SLC9B1, SLCO4C1, SLIT2, SLIT3, SMC4, SMUG1, SNAP91, SNCAIP, SNRPA1, SOCS1, SORBS2, SORCS1, SOX11, SOX13, SOX14, SOX21, SOX8, SP5, SP8, SP9, SPAG6, SPATA18, SPINT2, SPOCK1, SPOCK3, SPON2, SPSB4, SRRM4, SSC4D, SSPN, ST6GAL2, ST6GALNAC5, STAU2, STC2, STIP1, STK32B, STK33, STOX2, STPG2, STX5, STX6, STXBP5L, SULF2, SVIP, SYK, SYN3, SYNDIG1, SYNGAP1, SYNM, SYT1, SYT6, SYT9, TACC2, TACR1, TAFA5, TAL1, TAP1, TBC1D12, TBC1D30, TBX15, TBX20, TBX3, TBXT, TCAF1, TCP11, TDRP, TEAD4, TEDC1, TENM4, TFAP4, TFPI2, THBD, THBS2, TJP1, TLCD2, TLL1, TLR2, TLX2, TMC8, TMEM108, TMEM132E, TMEM161B, TMEM171, TMEM196, TMEM233, TMEM45A, TMEM52, TMEM87B, TMEM98, TNFAIP8, TNK2, TNS3, TOX3, TP73, TPCN2, TPPP3, TRH, TRHDE, TRIL, TRIM4, TRIM46, TRIM68, TRIP12, TSEN34, TSPAN14, TSTD1, TTC6, TTC7A, TTLL13, TTYH1, TUBGCP5, TUNAR, TWIST1, TWSG1, TXNRD2, TYW2, TYW3, UACA, UGT8, UNC45A, UNC5C, UNCX, USF1, USP4, USP44, VARS1, VENTX, VGLL3, VPS72, VSNL1, VSX2, VWA3B, VWC2, WASF3, WNK2, WNT5A, WNT7B, WNT9B, WSCD1, XRCC6, YOD1, YPEL5, ZBTB16, ZBTB8B, ZC2HC1A, ZFP41, ZIK1, ZMYND10, ZNF146, ZNF311, ZNF345, ZNF347, ZNF382, ZNF385B, ZNF408, ZNF417, ZNF423, ZNF440, ZNF442, ZNF48, ZNF486, ZNF529, ZNF562, ZNF681, ZNF697, ZNF709, ZNF713, ZNF804A, ZNF814, ZNF823, ZNF878, ZNF90, ZSCAN18
Column: IJC-157-788-s002.xlsx-REF_EPIVAR_HYPER-Gene_refGene; IJC-157-788-s003.xlsx-REF_EPIVAR_HYPER-Gene_refGene; IJC-157-788-s010.xlsx-REF_EPIVAR_HYPER-Gene_refGene

Genes (29): ACAP3, CCDC88B, CDH9, COMTD1, DENND1C, DUSP22, DVL1, DVL3, GJA3, GSPT1, HCAR1, KIF1A, LMNA, LRFN3, MAEL, MEIKIN, MOK, MSH4, MXRA8, NFYA, NRXN1, PSPN, RPH3AL, SHOC1, SKAP1, TMEM163, UBE2U, WFIKKN2, ZDHHC14
Column: IJC-157-788-s002.xlsx-REF_EPIVAR_HYPO-Gene_refGene; IJC-157-788-s003.xlsx-REF_EPIVAR_HYPO-Gene_refGene; IJC-157-788-s010.xlsx-REF_EPIVAR_HYPO-Gene_refGene

Genes (1047): AADAT, AARD, AASDHPPT, AASS, ABCC8, ABCG2, ABHD8, ABTB3, ACADL, ACBD4, ACP2, ACSF2, ACSL1, ACSS3, ACTR3C, ADAMTS19, ADAMTS5, ADAMTS9, ADARB2, ADCY8, ADCY9, ADCYAP1, ADGRB3, ADGRL2, ADGRL3, ADRA1A, AGBL4, AGPAT1, AHCYL1, AJAP1, AKAP12, AKAP19, ALDH1A2, ALDH1A3, ALDH2, ALX1, ALX3, AMH, ANK3, ANKAR, ANKH, ANKHD1-EIF4EBP3, ANKS1B, ANO3, AP3M2, APBB2, ARHGAP22, ARHGAP24, ARHGAP29, ARHGEF26, ARID3B, ARNT2, ARRDC4, ASCC2, ASCL2, ASH2L, ASIC2, ASTN1, ASXL2, ASXL3, ATOH1, ATP10A, ATP5MC2, ATP5MC3, AVPR1A, B3GALNT1, B3GALT5, B4GALNT2, BAALC, BARHL1, BARHL2, BARX2, BASP1, BCAR3, BCL2L11, BDNF, BHLHE22, BMF, BMP2, BMP4, BMP7, BNC1, BNC2, BOC, BRINP2, BRINP3, BSX, BTBD3, BTC, C11orf87, C17orf107, C1QL2, C2CD4A, C2orf15, C6orf141, C8orf34, CA10, CA7, CABLES1, CABYR, CACNA1D, CACNA1E, CACNA2D1, CACNA2D3, CACNB2, CACNB4, CADM2, CADPS, CADPS2, CALCR, CASR, CAST, CAT, CAVIN3, CBLN1, CBLN4, CCDC63, CCN1, CCNA1, CCNG1, CCSER1, CD34, CD40, CDH11, CDH15, CDH2, CDH20, CDH6, CDH8, CDIN1, CDK14, CDK5R1, CDK5R2, CDKL2, CDX2, CEACAM21, CEBPZOS, CELF4, CENPF, CEP15, CEP43, CEP57L1, CFAP221, CH25H, CHAD, CHAT, CHMP4C, CHODL, CHRM2, CHRNB1, CHRNE, CHST13, CHST9, CIDEA, CIDEB, CIMIP2C, CITED2, CLDN11, CLEC14A, CLVS2, CMTM2, CNKSR3, CNN3, CNPY3-GNMT, CNTN1, CNTN4, CNTN5, CNTNAP2, COA5, COBL, COL12A1, COL23A1, COL25A1, COL4A1, COL4A2, COL4A3, COL4A4, COMT, CORO2B, CPNE8, CPQ, CRACR2A, CRISPLD1, CRMP1, CRYZ, CSMD1, CSMD3, CSRP1, CTNNA2, CTNND2, CTSL, CWH43, CXXC4, CYP26A1, CYP7B1, DBNDD2, DBX1, DBX2, DCC, DDAH1, DDX28, DDX31, DDX56, DDX60, DECR1, DHH, DHRS4L2, DIABLO, DIPK2A, DIXDC1, DKK1, DLC1, DLG2, DLX5, DMRT2, DMRTA2, DNAH6, DNAH9, DNAJC6, DNMT3A, DOCK1, DPH6, DPP10, DPP6, DPYSL4, DPYSL5, DR1, DRGX, DSC3, DTYMK, DUOXA1, DUSP19, DYNAP, DYNLT5, EBF2, EBF3, EDIL3, EDNRB, EFCAB12, EFEMP1, EGLN3, EGR1, EID3, EIF4EBP3, EIPR1, ELAVL2, EMX2, EN1, ENO4, EPB41L3, EPHA5, EPHA6, EPHA7, EPHX3, EPS8, ERBB2, ERBB4, ERBIN, ERCC8, ERICH3, ERVMER34-1, ESRP2, ESRRG, EVA1A, EVX1, EVX2, EYA4, FAAP100, FABP3, FAM162B, FAM163A, FAM184B, FAM229A, FAM76A, FAM91A1, FAN1, FAT1, FBLN5, FBN2, FBXL7, FBXL8, FCHO2, FERD3L, FEZF2, FGF12, FGF3, FHIT, FJX1, FLOT1, FLRT2, FLYWCH2, FMN2, FNDC3A, FOXA1, FOXA2, FOXB1, FOXB2, FOXC1, FOXD1, FOXD3, FOXF2, FOXG1, FOXL2, FOXQ1, FRAS1, FREM2, FREM3, FSCN2, FSTL5, FZD10, FZD6, G3BP2, GABRA2, GABRA4, GABRA5, GABRB2, GABRB3, GABRG3, GADL1, GALNT13, GALNT16, GALNT17, GALNT3, GALR1, GAREM1, GAS7, GATA4, GATM, GBX2, GCM2, GDF10, GDF6, GDNF, GFM1, GFRA1, GHR, GLI3, GLIPR1L2, GLRB, GNA13, GNAI1, GNAS, GNG13, GOLIM4, GOPC, GPAT3, GPC6, GPM6A, GPR149, GPR158, GPR160, GPR21, GPR83, GPRC5C, GRB10, GRIA2, GRIA4, GRID2, GRIK1, GRIK2, GRIN2C, GRM1, GRM7, GRP, GSC, GSDMD, GSX1, GTF2H4, GTF3C4, GUCY1A1, GUCY1B1, GULP1, HAND2, HAPLN4, HAS3, HBQ1, HCN1, HES5, HHEX, HIKESHI, HINT2, HMCN1, HMX2, HMX3, HNF1B, HNF4G, HNRNPAB, HOXA10, HOXA7, HOXA9, HOXB8, HOXC11, HOXD10, HOXD11, HOXD3, HOXD8, HOXD9, HPDL, HPS4, HS3ST1, HS3ST2, HS3ST4, HS6ST3, HSF4, HSPA12A, HSPA1A, HSPA9, HSPH1, HTR1B, HTR1E, HUNK, ID4, IGF2, IGFBP3, IGFBP7, IGSF21, IGSF22, ING5, INTU, IQCK, IRAK4, IRS2, IRX1, IRX2, IRX4, IRX5, ISL1, ISLR2, ISM1, ISOC2, ITGA8, IVD, JKAMP, JMJD6, JMY, KANK1, KAZN, KCNA1, KCNA4, KCNJ2, KCNJ3, KCNJ8, KCNK1, KCNK12, KCNK13, KCNK2, KCNN2, KCNS3, KCNV1, KDR, KHDRBS2, KIAA1217, KIF16B, KIF26A, KIF26B, KITLG, KLF10, KLHL14, KLHL21, KPNA2, KRCC1, KY, L3HYPDH, L3MBTL4, LAD1, LAIR1, LARGE1, LAYN, LBX1, LBX2, LGR5, LHX1, LHX5, LHX6, LHX8, LIAT1, LIME1, LIN7A, LINGO2, LLPH, LMCD1, LMO3, LMX1A, LOC728392, LOX, LOXL2, LPAR1, LRAT, LRATD1, LRFN5, LRIG3, LRP1B, LRRC38, LRRC3B, LRRC49, LRRC61, LRRC7, LRRCC1, LRRIQ1, LRRN1, LRRTM1, LSAMP, LSR, LTB4R2, LUZP2, LVRN, LXN, LYPD1, LYPD6, MACROD2, MACROH2A1, MAD2L1BP, MAEA, MAFG, MAGI2, MAGI3, MAL, MAL2, MAP1B, MAP2, MARCHF1, MARCHF11, MARCHF4, MARK3, MARVELD2, MAST1, MATN3, MBLAC2, MCCC1, MDGA2, ME1, ME3, MEGF10, MEIS1, MEIS2, MEOX2, MEST, METTL23, MGAT1, MGMT, MICU3, MIPOL1, MLPH, MME, MMP16, MMP2, MPC1, MPPED2, MRPL18, MRPL34, MSANTD4, MSL3B, MST1R, MSX2, MTARC2, MTMR7, MTSS2, MYH14, MYO10, MYO1C, MYO3A, MYOD1, NAA20, NAALAD2, NADK2, NALCN, NALF1, NANP, NBEA, NCAM2, NCAPD3, NCBP1, NCBP2, NCBP2AS2, NDUFA6, NDUFAF3, NEBL, NEDD4L, NEFM, NEGR1, NEIL1, NELFA, NELL1, NEUROG3, NFATC2, NFE2L2, NFIX, NFYC, NGF, NHLH2, NID1, NKAIN2, NKAIN3, NKX2-1, NKX2-2, NKX2-6, NKX2-8, NKX6-1, NKX6-2, NLGN1, NLRP14, NMNAT3, NOG, NOL4, NOP14, NOVA1, NPAS2, NPNT, NR1H3, NR2E1, NR2F2, NRG1, NRG3, NRXN1, NRXN3, NTF3, NTM, NTRK2, NUDT1, NUFIP2, NWD2, NXPH1, NXPH4, OLIG1, ONECUT1, ONECUT2, OPCML, OPRK1, OR2B2, ORC5, OSR2, OTP, OTX1, OTX2, OXCT1, OXGR1, OXR1, PALM2AKAP2, PAPLN, PAPSS2, PARD3, PARVA, PAX2, PAX6, PAX9, PAXIP1, PBX3, PCDH10, PCDH17, PCDH20, PCDH7, PCDH8, PCDH9, PCDHAC2, PCLO, PCOLCE2, PCSK1, PCSK2, PCSK9, PCTP, PDE10A, PDE1C, PDE3A, PDE4A, PDE4D, PDE7A, PDE8A, PDK4, PENK, PES1, PEX5, PEX5L, PGLYRP1, PGR, PHACTR2, PHTF1, PIEZO2, PITX1, PITX2, PKIB, PKM, PKNOX1, PLA2G7, PLCB4, PLD5, PLIN5, PLK2, PLOD2, PLPP4, PLPPR1, PLPPR4, PLSCR1, PLSCR2, PLXDC2, PLXNC1, POLI, PON3, POPDC1, POU3F3, POU4F3, PPFIA2, PPFIA4, PPIC, PPP1R3C, PPP1R7, PPP1R9A, PRAC1, PRDM13, PRDM16, PRDM2, PRDM6, PREX2, PRKCZ, PRKG1, PRKG2, PROX1, PRR15, PRR16, PRTG, PRUNE2, PSMD5, PSMG1, PSTPIP2, PTCHD4, PTER, PTF1A, PTGFR, PTGS2, PTPN13, PTPRD, PTPRG, PTPRM, PTPRN, PTPRN2, PTX3, PUS7L, PXDN, PYGO1, RAB32, RAB3C, RAB3GAP2, RABGAP1, RAD17, RAD51AP2, RADIL, RALYL, RAPGEFL1, RASAL2, RASSF10, RBFOX1, RBM24, RBP1, RBP4, RDH10, REC8, RELN, RFX6, RGS2, RGS20, RGS7, RHOBTB1, RHOJ, RIBC2, RIC3, RICTOR, RIMS1, RIN1, RING1, RIPPLY2, RNF150, RNF217, RNF220, RNF39, RNLS, ROBO1, ROBO3, ROR1, RORA, RPRM, RSPO2, RSPO4, RTN1, RUNX1T1, RWDD1, RXFP3, RXRB, RYR3, S100A6, SALL1, SALL3, SAMD5, SATB2, SCHIP1, SDR42E1, SELENON, SEMA3C, SEMA3E, SEMA6D, SEPTIN8, SEPTIN9, SERPINE2, SETD6, SEZ6L, SFSWAP, SGIP1, SGMS2, SH3GL2, SHANK2, SHH, SHISA9, SHOX2, SIM1, SIM2, SIPA1L3, SIX1, SIX2, SIX6, SKOR1, SLAIN1, SLC10A4, SLC13A5, SLC16A11, SLC16A12, SLC18A3, SLC25A38, SLC27A6, SLC29A1, SLC30A10, SLC30A2, SLC32A1, SLC33A2, SLC35D2, SLC35F4, SLC5A7, SLC6A1, SLC6A15, SLC6A2, SLC6A3, SLC6A4, SLC6A5, SLC7A2, SLC9B1, SLC9B2, SLIT2, SLIT3, SLITRK1, SLITRK3, SLITRK5, SMO, SMPDL3A, SNAI2, SNAP91, SNCAIP, SNTG1, SNX19, SNX8, SORBS2, SORCS1, SOX11, SOX14, SOX17, SOX2, SOX21, SOX8, SOX9, SP9, SPAG1, SPAG8, SPART, SPATS1, SPHKAP, SPINT2, SPOCK3, SPRY2, SRRM1, SRRM4, SSPN, SSTR1, ST6GAL2, ST6GALNAC3, STAC, STARD13, STEAP2, STK32B, STK33, STUM, STXBP5L, SUOX, SVEP1, SYBU, SYN3, SYNDIG1, SYNM, SYT1, SYT9, TAC1, TACR1, TAF7, TAL1, TBC1D12, TBX15, TBX18, TBX20, TBX3, TBXT, TCF12, TCF4, TCN2, TCTA, TENM4, TENT5A, TFAP2A, TFAP2B, TFAP2C, TFPI2, THAP10, THAP7, THUMPD3, TIGD7, TJP1, TLL1, TLNRD1, TLX3, TMEM108, TMEM131, TMEM132C, TMEM161B, TMEM171, TMEM196, TMEM200C, TMEM229A, TMEM233, TMEM51, TMPRSS2, TMTC1, TNFAIP8, TNFSF11, TNFSF4, TNPO1, TNS3, TOM1L1, TOX3, TP73, TPCN2, TRAM1L1, TRH, TRHDE, TRIL, TRIM27, TRIM31, TRIM37, TRIM4, TRIM47, TRIM58, TRIM68, TRIM8, TRIM9, TRIOBP, TRIQK, TRPC6, TSC22D1, TSSC4, TSTD2, TTC6, TTPA, TTYH1, TUBGCP5, TUNAR, TXNRD1, TXNRD2, TYW2, TYW3, UBE2T, UCHL5, UCK2, UCP1, UGT8, UNC45A, UNC50, UNC5C, UNC5D, UNC80, USP13, USP3, USP6, VAPA, VAX1, VENTX, VGLL2, VGLL3, VMO1, VPS13C, VPS16, VSTM2A, VWC2, WDR17, WDR86, WDTC1, WEE1, WNK4, WNT2, WNT3A, WNT5A, WRAP73, WSCD2, WT1, YJU2B, ZBTB25, ZC3HAV1, ZDHHC22, ZFP30, ZFPM2, ZIC1, ZIC2, ZIC4, ZIK1, ZNF112, ZNF135, ZNF154, ZNF155, ZNF214, ZNF229, ZNF248, ZNF256, ZNF324, ZNF35, ZNF382, ZNF385B, ZNF423, ZNF440, ZNF442, ZNF454, ZNF462, ZNF486, ZNF529, ZNF562, ZNF572, ZNF585B, ZNF75A, ZNF784, ZNF804A, ZNF804B, ZNF823, ZNF841, ZNF878, ZSCAN1, ZSCAN18
Column: IJC-157-788-s002.xlsx-LS_EPIVAR_HYPER-Gene_refGene

Paper: PMC12178102 (part 1 of 4)
